Paper: PMC4860404 (part 1 of 3)
Source: Rummagene, which extracts columns of genes from supplementary tables. Genes are given as human symbols even where the study used another organism, and not in the table's order.

Column: Table2.XLSX-M_DEG-Unnamed_2
Caption: BioMart (Smedley et al., 2015). The list of DEGs is shown in Tables S1, **S2**  DEGs in each SCI model and the overlap at 3 dpi. S2-1, DEGs in mouse SCI at 3 dpi; S2-2, DEGs in rat SCI at 3 dpi; S2-3, DEGs in zebrafish SCI at 3 dpi; S2-4, DEGs common among mouse, rat, and zebrafish SCI at 3 dpi; S2-5, DEGs showing opposite differential expression between zebrafish and mouse/rat SCI at 3 dpi; S2-6, DEGs unique in zebrafish SCI at 3 dpi; S2-7, DEGs unique in mouse and rat SCI at 3 dpi; S2-8, DEGs specific for zebrafish SCI at 3 dpi; S2-9, DEGs specific for mouse/rat SCI at 3 dpi  Click here for additional data file
Genes (2363): CBLN1, CP, ARMH4, ANKRD34B, PIM2, TXNDC17, BMPER, LRRTM2, LETM1, NPNT, SSR1, WAPL, SLC17A6, MLEC, GALNT6, OPA1, LASP1, TMEFF1, BTRC, RDH10, ZNF496, MCM7, NRIP3, ETNK1, MT3, SFRP1, EML1, RAB40B, PGD, GMNN, EGFR, HINT3, CLASP2, COL6A3, GPR34, PPP3CA, PPM1L, PAPPA, ATF7IP, GRK5, APOOL, CSRNP3, SNAP23, HSPH1, TACC3, BCL11B, PAK5, SEC61B, SAV1, P4HA3, PCP4L1, TNFAIP1, CDC14A, FAM120A, KHDRBS2, SSR4, TTC3, CYP51A1, PCSK1N, CTNNA1, RALB, RUNDC3B, SFRP2, RIPK1, PDIA6, UBA6, CYRIB, ROR1, NOVA1, CREG2, DLGAP2, MAFB, DUSP3, DDX21, SLIT2, NHP2, ARPP21, THBS2, GADD45B, STAM2, GRIN1, ACLY, TFAM, UBE2D3, ERO1A, GNB1, WDR77, ITSN1, IFIH1, KCNA4, LOXL3, FXR1, ITGAV, JAKMIP1, SIRT3, PMP22, C1QTNF12, CHN2, GABRB2, RIPPLY2, RALGAPA1, ALOX5AP, JPH4, A2M, STEAP2, COLGALT1, LIN7B, FCGR2A, RPH3A, KCNH2, LAIR1, ZNF248, PPP2R1B, STT3B, MYPOP, CPEB3, CCNT2, GLRB, AGPAT5, ABCB1, FBXL2, SERPINB6, SQLE, CIT, CCDC112, FGF14, TIMP2, MAPK10, TOX2, CDK4, HSPA12A, SYT7, ETS1, HDAC2, PLCB4, CYB5R3, PITPNM3, HMGCS1, CIB1, LRRTM1, BNIP2, ZNF292, DCLK3, PLS1, ZMYM2, SMO, EFHD1, CD302, CAMK2G, VAMP1, IGFBP6, KPNA2, TLCD2, CHSY1, DIRAS2, DCP2, MAPT, GNAI3, HNMT, PRRT1, ZMIZ1, RBBP8, IFNAR2, KLF6, CEP97, KPNB1, SEZ6L2, NFATC2, MCM2, FLNA, ADCY5, VWA5A, PGLS, FABP7, FDFT1, HPGDS, SACM1L, MAGI1, KCNC1, UBAP2L, RGS19, KCNT1, MAP2K3, CEMIP2, HOXC11, PAK1, KCNT2, CACNA1B, DACH1, UBE3A, IQGAP1, DHRS1, RHOA, SLC16A2, ARHGDIG, INCENP, IFRD1, CLDN10, ST8SIA1, DLEU7, LDLRAP1, TM7SF2, HPCA, WDR47, FAM169A, PTGR1, ATP13A3, ITGA6, DTYMK, CASP8, TNK2, GLA, CAMK1G, DDO, S100A10, RAD23B, SATB1, MAF, IRF9, CDK2, PKD2L1, ZDBF2, RNF152, TRIM32, TRDMT1, PMEPA1, SEC62, RNF214, CMTM3, TMTC1, DGKG, TPX2, CHEK1, SLC25A12, ARMC8, UBL4A, SLC39A1, KLHL15, EMCN, MAP6D1, PLP2, BAK1, COL16A1, MAN2B1, ADCY2, RAB9B, SLC7A10, FUT9, NCS1, TIPARP, INSIG1, HOXB6, LMNB1, PRLR, CLDN5, ANKS1B, CPOX, LRP10, PTPRC, ASXL1, SGIP1, NPY5R, P4HTM, SELENOH, ARAF, CLEC7A, CTSH, MS4A6A, LCP1, RTL8A, DECR1, SFMBT2, BEX2, CCND1, ERLEC1, MRC1, HHATL, SLC22A17, SEL1L3, GBP4, KANK4, CNN3, HOXB5, BGN, TMEM151B, MANF, ANAPC1, SPARCL1, SLC25A24, BRIX1, NRIP2, DCN, FLT1, TOR3A, PDGFRL, CDC50A, ITGB1, FBXO41, HM13, NEK1, ITIH3, MCM5, THAP2, SLC2A13, GPM6A, USP11, ANG, GABARAPL1, HLA-B, LAPTM5, RASGRF1, MYO1C, GLCCI1, MFSD1, PLPP5, NAP1L2, CD44, PSD2, STON1, MTX3, NTSR2, PRPF40A, TECR, MARCKS, NOS1, SPEG, TWF1, SLC34A3, LITAF, ARHGAP31, ALDH1L2, LXN, NCOA7, CDS1, SLC45A4, TPM3, INA, SLC6A6, SCPEP1, SLC7A11, RPL13, IGDCC4, CAMK1, FGF13, MTUS2, SCN8A, ENDOU, KIAA0040, IFI30, TRIM66, WIPF1, MMRN2, SPOCK1, CAMKK1, BICD1, MED12L, GLIPR1, HOXA10, ACER2, LSS, MECP2, WDR33, ETV1, SLC4A10, FZD6, SLC48A1, PNCK, CPLX2, CNOT6, SEMA5A, RBP4, TMEM229A, PPP3CB, TRANK1, DAB1, SCRN3, PYGL, TNFAIP8, KIAA1958, MTPN, ATP2A2, TSPYL4, DNM3, IFITM2, GOT1, NANS, ANLN, RBPMS2, FOXD1, AAK1, MKRN3, UBE2O, LY86, SLC6A5, NCAPD2, PNKD, PPIG, C3AR1, GOLT1B, RAI14, UBE2V2, GNAZ, TNFRSF12A, SCAI, MAPRE1, LAMP2, NPTX1, PLXNB2, NAPB, THBS1, GPX8, GPR107, AIF1L, AUH, NSDHL, DHX40, S100A4, CHD6, SRXN1, SLC35F3, SCN1A, RRM1, PLCB1, LRCH1, ITGB3BP, OTUD1, PTTG1IP, SLAIN1, HSPA1A, NHSL1, BRI3BP, RIOK3, CTDSP2, SLC10A3, DCAF5, LRATD1, PLOD2, LTBR, KIAA0408, SYT13, GRIA3, UBLCP1, AMY1A, NDST1, RAP1GAP2, CKLF, TOPBP1, GPRC5B, CCNG1, TET1, TRIM9, NKRF, DOCK3, ST3GAL5, TMPO, ODC1, PATJ, ECE2, PRC1, DICER1, F11R, SLC38A9, EPHA5, CSTB, IFI35, NSMCE1, LZTFL1, ASAH1, SYT16, PKN2, DAP, CLSTN2, KIAA1549L, FOXC1, EGFL6, SLC25A20, TMEM140, DCUN1D4, PTPRG, VCAN, DHRS3, IGFBP7, RPS6KA6, SLC1A2, LSAMP, KCNJ14, ANP32E, MYT1L, NUP93, JAG1, UBE2I, TMEM59L, SYP, AJAP1, ZNF804A, CREM, ZXDB, NIBAN1, EPS8, UGGT1, RGL1, KIF22, SERPINH1, C16orf54, GRM5, LIMA1, RHBDL1, HPGD, MYLK, S100A13, B3GAT1, WWP2, FBXO30, EBF3, TMEM25, PSME1, HNRNPD, SLC6A1, CTSB, GPRASP1, MN1, CPT1A, FRMD5, ELAPOR1, CHIC1, MAPRE2, PTBP1, KBTBD7, MAPK8, NLN, STARD8, MFSD11, CDC20, GNG12, PCDH8, ZNF563, CSF1, IQSEC3, KRR1, CLSTN3, COTL1, PLEKHA1, DIAPH3, KCNMB2, CD99L2, OSBPL1A, PLSCR1, OTULINL, ZSCAN18, SYN1, PDCD6IP, AIFM3, ATAD2, MYADM, DNER, CBLN2, ID4, JUN, PREPL, SFT2D2, SHROOM2, DNAJC27, TRIM23, NRP2, ARHGEF7, NECAP1, GRIK1, TMEM176B, LRRC4C, YKT6, LRP1B, STX1B, ZSWIM5, TUBA4A, SLC6A11, RCAN1, IL6R, PVALB, RPL10A, DTX3L, PBK, LRRFIP1, KALRN, HTATIP2, COL19A1, IKBIP, ACVR1C, SIN3B, COL14A1, B2M, NRXN1, MEMO1, SLCO2B1, IRAK4, KCND2, FGFRL1, SYT2, CALCRL, THRSP, ACSS2, CUL4B, PRKAG2, SULF1, PPIB, CRBN, IQCB1, CLVS2, HAGHL, LGALS3, ITGB2, KCNIP4, KCNQ2, UPP2, PAK3, SPG21, CISD1, BICC1, ECPAS, HHIP, SUB1, VCL, FLYWCH1, PLXDC2, SEC63, GSPT2, SLC40A1, NOTCH2, JPT1, FEZ1, ADAM12, ITGA8, ASNSD1, SYNJ1, CMPK2, ACSL3, EPHB1, CAVIN3, CNTNAP4, CTXN2, HSPB1, FLRT1, CTSZ, SYNGR1, CDK5R1, CRLF2, UTP18, TMEM164, RPL32, USP29, SS18L1, CHD5, HDLBP, ATP2C1, GADD45A, RIMS1, CYFIP1, UBE2L3, AMDHD2, RND2, PRRT3, LRIG2, LYPD1, GPR101, SHISA9, STK38L, KIRREL3, C1QB, LPAR6, RESF1, CDH10, AGA, TNFAIP2, PTPN3, ZWINT, LANCL1, PPARGC1A, SLC11A1, PPFIBP1, FGFR2, SPINT2, PLXNC1, FXYD7, CD300C, ZRANB3, GRIP1, EIF1AX, RSU1, TEAD1, SERPINA3, LPCAT1, HBEGF, MPPED2, CDKN1A, GALNT7, PCDH11X, PKIG, ATPAF1, PJA1, JMY, ASB13, CIB2, KCTD4, MSRB3, TRIM2, RIMS2, SEMA3E, FAM114A1, IFITM1, SLC6A8, GAD2, TMEM14A, XAF1, ZNF566, NTM, AIF1, ARHGEF9, KIFAP3, SLC16A6, TNPO1, ATL2, EGR1, KCNQ5, NAIP, CAPN10, EMP2, AXL, GRIA2, ANKRD28, AEBP1, DBF4, PNMA2, CD53, MYH14, AHNAK, COL5A1, TCIRG1, RRM2, LCN2, RACK1, RAP1B, TGM2, MAPK8IP2, B3GALT1, NINJ1, RUFY2, NCALD, AMPH, PFN1, SPOCK2, BBS4, GNL1, DPM1, SYN3, TMCC2, FYRD1, SERP1, NDRG4, KCNAB1, AKAP5, UGDH, EEIG2, RELL1, SPECC1, ELOVL7, RPLP0, DAB2, LGALS3BP, P2RX7, OSTF1, ALDOC, UBE2E3, PCGF6, CBLN4, CRH, KBTBD8, FBXO44, FAM111A, CYP4X1, CALN1, CTTN, CSRP2, SEC24D, NALF1, GDAP1, ECSCR, SLC8A1, WAC, ANXA4, EMP1, RNH1, SLC25A14, ZDHHC22, SCRN1, KATNAL1, EBF2, ELAVL4, IRGM, WDR7, GASK1B, UBE2H, FBXO9, ACTA2, TIRAP, CSNK1G3, SLC60A1, GLIS3, SCARB2, CASP12, CSMD3, PTX3, RHOC, POU4F1, ADAM23, CDH8, C1QTNF4, DPP6, ETF1, RGS20, TSPYL5, HECW2, DEPDC7, RHOJ, AR, AFF3, DNAJC28, GNG13, KANK2, PYCARD, PNP, RCBTB2, ZNF7, VAMP8, XPNPEP1, ADAM22, ICA1, SSBP1, ELAC1, EDEM1, LPAR1, FNDC3B, CYYR1, UAP1L1, ABCC9, FAM13A, ARF6, STAT3, HNRNPUL2, THBD, DIXDC1, BZW1, IDUA, RAB5C, KIAA0319, SURF4, RPSA, CSF1R, SLC30A7, SORL1, OGFRL1, GRIA4, MANBA, ADAM10, PTPRT, CALB1, FMOD, ZFP36L2, ARPC1B, MED13, PTPRN2, SLC29A4, S1PR3, TMEM64, CPNE3, INPP4A, TXN, CKS2, SLC35F4, ID3, MGST3, YAP1, DIPK2A, KITLG, CDH5, NEDD4L, LRRC49, CGGBP1, ZNRF2, CALY, POFUT2, ADARB2, ILK, HNRNPF, IDI1, NSF, ZMAT4, MPP3, SLC7A5, PCSK2, LBH, GSPT1, SCARA3, NUP160, RAB3C, MED14, SAT1, NKAIN2, ZNF354B, IL10RB, PGRMC2, VIP, CUX2, RAB6B, P2RY13, TAF7, CNNM1, SYT1, SYT9, BTG1, CRTAC1, KRAS, CD93, RUNX1T1, GREB1L, DUSP1, HERC6, IL6ST, CAMK2N1, FRZB, ATF5, USP13, WASF2, TRPC5, PCNX2, MVD, PABPC1, SLC44A1, FGF9, LTBP1, SOCS6, USP14, CD83, CTSC, SAR1A, PITPNM1, HFE, ATF1, NLRC5, AHCYL1, MANEAL, CNOT4, HEXA, LDB2, LRRC8A, ZFP14, CDH7, NEDD1, CHST10, APAF1, EFNA3, EPHA4, ATP8A1, ACTR3B, LY96, CDC42, CDC42SE1, ARAP3, CDK14, GALNS, RAB3IP, CPLX1, CHST2, KLC1, SIAH2, LRRC4, GGH, CLIP1, PARP12, CMTM5, PFDN2, BAX, APOD, STRBP, MAP3K3, DZIP1, TUBA8, IFIT2, SUSD2, ENPP5, NOS3, SIKE1, FA2H, LOXL2, GALK1, RAB2B, FAT3, LNPK, LRP11, UBR3, BCL2L11, RAD51AP1, SLC8A3, FRRS1, CRIP2, PTPRB, CENPK, CENPQ, KDR, LIG1, RAB3A, CXADR, TMED8, FCGR2B, SH3GL2, ANXA11, DBP, WDHD1, C2orf69, SEMA3D, HIF1A, TP53BP1, MYCBP2, IER2, RPS2, MATN2, NPL, TMEM163, DNAJC3, SLC2A1, MCUB, GPR68, RIMKLA, RPS18, COL4A1, CRYL1, SDF2L1, CTSV, ANKRD13A, AMPD2, NEK6, DHCR24, RELA, KIF5A, TSPAN4, FLYWCH2, RSPO2, NCF2, HIP1, NEUROD1, SDCBP, WDR17, ELAVL1, PPIC, HAUS4, ADAMTS5, HTR2C, FERMT3, NXPH1, HERC3, SHOX2, KIDINS220, ENTREP2, WWTR1, PRKCD, LYSMD4, DDR2, MFSD6, CD86, RIF1, ARPC5, SLC35F1, RPL22, ARHGAP12, F13A1, PEX13, OPRL1, GJC1, CRIP1, CIAO2A, ATP8B1, GPD1, ZNF827, FBXW7, FBXO45, FABP3, SOX4, C1QL3, HTR7, NKIRAS1, SSBP2, ENPP6, GNG5, VLDLR, SEH1L, PDE3B, NCOR1, TMEM229B, ZBTB11, ASXL3, RHBDF1, MYO6, BCL7A, PRG4, NAPG, BRCA1, DSCAM, LRRTM3, C14orf39, CARTPT, CASKIN1, CDCA8, MOSMO, ELOC, PTCHD1, ASPH, MKX, HOOK1, NAP1L5, PEG3, ESRRG, BCL10, DGKK, DNA2, MYO1F, FZD7, ATP2B2, SRR, SRI, PDLIM4, TOP2A, STXBP5L, NR2F2, SPTLC2, PLAUR, PRKAR1B, STOM, HSPA4L, RNMT, TRNP1, ARHGEF4, CASP7, TBC1D8B, PRR18, EIF2AK2, DERL2, CCDC86, ELOVL6, UPP1, PSIP1, THNSL1, SLC32A1, CDKL2, CREBZF, PARVB, TSPAN7, ZDHHC18, POLA1, PAIP1, PARM1, MED25, ANKRD12, ST6GAL2, C4A, SOAT1, TM4SF1, PAOX, FKBP1B, INTS10, ATCAY, SNPH, CKS1B, ESD, RPL35, RASGRP1, SNUPN, SAMD12, CEP192, MDGA2, HS3ST2, EDIL3, ZFAND3, RREB1, NECAB1, STXBP5, FOS, EIF4E2, IL33, PPARGC1B, MACROD1, ZNF711, ZIC5, EZH2, ZYG11B, RBL1, IL1RAP, LIMD2, EXOC6, DUSP6, CKAP4, SHCBP1, TXNIP, PRRG1, PRSS23, TMEM150C, FAM131B, UBR1, SHISA5, ANP32B, KIFC2, FGF12, NEDD4, NRG3, CD84, RASGRP2, LACTB2, WDR46, MMP14, MARK1, RAC1, ARHGAP18, MAP2K4, SMS, SLC31A1, TMCC3, C1orf216, SMAD5, GPX1, PRKAR2B, ENPP1, PPM1A, GIGYF2, RNASE4, PARP3, RFC4, KCNAB2, TMEM169, NIPSNAP1, FKBP7, SYCE2, BAG4, MPEG1, SLC7A4, GPR162, TARDBP, HNRNPAB, RPS6KA3, EIF4EBP2, FLT3, GCC2, MT1H, RGS7BP, PIPOX, NUS1, NT5DC1, PNPLA7, RBPMS, SEC61A1, PXN, RPRD1A, HSD3B7, SYDE2, SHMT2, EHD1, SCN2A, FCGR1A, TAF9B, NQO2, KCNC3, AFAP1L2, APLP1, AMOTL1, MSMO1, MVP, SLITRK4, MCM6, EYA4, GABRG1, PRCP, MCL1, FKBP9, GNB5, MKLN1, FBLN5, RPS27L, CALCA, PCDH11Y, ZNF383, CFH, RPS25, MSN, SLC24A2, VAT1, ANKRD29, PTPN1, DOCK8, DLG2, SRGN, CCDC127, KCNJ3, PLOD1, G2E3, PLEKHG2, TMEM106B, TPPP3, TTLL7, HSPB8, GALNT2, CX3CL1, SLC3A2, LUZP1, LIN9, IER5, BMERB1, FNIP2, RHOBTB3, ARHGAP30, SF3B1, GPC6, DGKB, NOTCH4, GFRA1, NMRAL1, GNA13, ANXA7, PCDH10, SH3BGRL3, KCTD7, NECAB3, ELAVL2, TNFRSF1B, USP30, DZIP3, SLC4A4, DHCR7, THSD7A, KCTD10, PLAT, PF4, PDZD8, FGF11, AKAP19, PDE10A, DDX19A, FSTL1, SAMD9L, UNC5B, ELF1, KLF10, AK5, MRPL35, GPR83, TENT5C, NTRK2, GSDME, LAMB1, SLC24A3, CCDC80, DHFR, SOX17, MBD2, GRIN3A, GGPS1, NOTCH3, SERBP1, CALU, THY1, LGR5, CSF2RA, TMEM179B, LPXN, NDRG3, DSN1, CYSLTR1, ELAVL3, TLCD1, CAV1, GTF2F2, OGN, ILDR2, PCNA, GPSM3, PI4K2B, FAM110B, CADM2, EIF5A2, CCND3, FAM149A, SMAGP, USP24, COL3A1, ISLR, PCMT1, NECAB2, NCKAP1L, PTGER2, ADIPOR2, TNC, PPIP5K1, ANXA1, ITPRID2, RAB33A, TOR1AIP2, TGFBI, RWDD2A, DDIT3, SULT4A1, ATAD1, LPL, AFF1, TJP1, HOMER2, GRM3, RSAD2, LMTK2, FAM174A, TIMP3, NIPAL4, ANO4, CBX6, ANXA3, CYBA, HPCAL4, BEND6, BBOX1, PNMA8B, ZNF654, MTMR7, ESR1, TFPI, TRPM3, TENT2, FXYD5, OSBPL6, VIM, PCDH9, CUL3, TRAM1L1, LGI1, CAMK4, SERPINB1, CASK, NT5E, MOSPD2, RAP2B, LMBRD1, ST6GALNAC5, CHRNA7, NET1, MKI67, GRID1, VPS13C, PGM2, KCNS2, ATL1, HHEX, GHDC, LAMC1, NMI, TUBB, CRTAP, RBFOX1, RRAS2, SMC4, H1-2, BIN3, IL1RAPL1, LDHA, VSIR, CHIC2, MT1E, MYL11, LIN7A, CRELD2, SST, CAPG, RYR3, SNX5, LRRTM4, KCNN2, GALNT12, MIDN, SERTAD4, ID1, SLC25A36, SCN3A, PAPOLA, FBN1, PTGDS, TMEM120A, SPRY3, PDE5A, NME2, CCDC91, MAL2, TRHR, NFE2L2, NFKBIE, DLG4, SPHKAP, SORCS1, C21orf91, MEF2C, CCR5, THRAP3, PLK4, MYH9, DCUN1D5, RAB37, ARHGAP25, MTDH, NRCAM, PIGM, CADPS, NASP, ATP6V1G2, SERHL2, SEC11A, APCDD1, NRN1, RCN1, RGMB, VWC2L, LY6H, ZC3HAV1, COL5A2, RARRES2, BCAN, FAIM2, TRAM1, LYPD6B, TMEM179, KLF2, NUDT11, CTSA, GFAP, SNAP91, CCT4, SETD5, SOX8, HSD11B1, FAM163B, DIS3, MRE11, NUPR1, SYNPR, SCN2B, OLFM3, HYCC2, LGI3, C1QC, GAD1, PODXL, HABP4, SENP6, ACTN1, ERMN, FAM110D, RGS5, TMEM178A, GALNT4, CABLES1, MDH1, DDX39A, IL17RA, PGPEP1, DOCK7, ATP1B1, PCP4, VEGFD, VWA1, KCTD21, ACSL6, TMTC4, DNM1, CBR3, TLR2, PCLAF, AHI1, CAMK2A, GMPS, TMEM43, TMOD3, ATP7A, HMGA2, CD68, CLN5, PARD3B, GBA1, NPR3, LIX1L, PARP14, GNG8, RNASEL, EXTL2, TMEM123, TRIM25, SERPING1, TAPBP, ARHGDIA, CA11, PER1, HECW1, LIPA, MIGA1, SMARCA2, FAR1, FNDC5, ZNF23, MAVS, CD34, CELF4, REEP5, KCNG4, SLC39A14, DCX, ZCCHC12, BTBD3, NRP1, LMO2, ZDHHC2, PPP2R2B, CHPT1, SHPRH, KCNIP1, CCN2, TSSC4, FGL2, ZWILCH, FOXP2, ABCC4, NIBAN2, KLF4, NEGR1, NUDT6, PSD3, FGD4, RPS6KA5, HELLS, RBP1, LYN, CSTPP1, CUL2, EPHA7, PRKACB, ACTR10, NMT1, HLF, COL5A3, SASH3, ARRDC4, PDIA3, PLCE1, SAP30, PPP1R14B, ARHGAP29, KCNMA1, CACNA2D2, ATG4A, HSPA5, CHGA, NAV2, SLC7A2, LIMK1, CX3CR1, PADI2, BANF1, APLP2, KCNC2, DMRTA1, FABP5, GCH1, SRSF7, ANKRD6, NDUFS4, RNFT1, CDKN2C, ST6GALNAC4, SCARB1, PHF10, RPS19, PTGS1, HAP1, HMGB2, MAN1A1, GALNT13, FCER1G, SLC14A1, TENT5A, MCM4, PTPN12, LRRC3B, CYFIP2, ATP9A, TESC, SPCS3, COL4A2, ATP6V0E1, PGR, SPATA6, AKAP13, EXOC3, PTGFRN, TMX4, VASN, PRKCZ, VPS13A, EPB41L3, ITGAM, PLCG2, FNDC3A, CYBB, MKRN1, PDS5B, CMTM6, CAVIN1, ADCY9, TMEM130, LONRF2, ZDHHC20, PHLDB2, NCAPH, CKAP2L, INSYN2B, ENHO, ANO6, UNC5D, ATG2B, ALDH5A1, CEBPB, ZDHHC17, PLBD1, PLEKHA8, KLHL1, LHFPL4, PLEK, CEBPD, EEF1D, ADD2, L1CAM, GABRA2, ZFHX4, ACTN4, KDELR2, KCTD8, NHLRC1, STK17B, GLO1, SPAG1, CYLD, P2RY14, ADIPOR1, SH3BGR, RANBP6, SLC9A5, EFNB3, SENP7, BMP2K, RAB31, PROS1, RBM4B, ELMOD1, NICN1, STT3A, IDH3A, HSPB6, LGALS9, FTL, NLRC3, C1QA, TOR2A, OPRK1, C6orf62, SLC44A2, PANK1, SLC27A2, CRYZL1, PRKCH, EBF1, GLRA2, CHST11, RUNX2, PPP1R9A, EGR3, SORBS1, CLSTN1, CDKN1C, SC5D, CFLAR, ENTPD3, CAP2, GUCY1B1, BCL11A, POLD4, CNTNAP2, MATK, GAL, IER3, DLAT, CRABP1, SUSD4, CDK5R2, ID2, PDPN, PRKCE, CD300LF, NECTIN3, KLF5, KLHL4, LPP, GCNT2, ECRG4, EMP3, SLC35D3, HEXB, RHBDL3, SNX16, DENND11, ZCCHC18, TACR3, TXNRD1, CNR1, FBXO5, DIPK1B, CTSD, FIGN, GNG3, USP53, COL1A2, DNAJC6, ENPP2, CYP1B1, PBXIP1, SGK1, RBBP6, DNAJC21, TIAL1, DNAJC12, SKI, GRM7, SIPA1L1, MGA, TCEAL1, PIGA, F3, HK2, SDC1, SUMF1, COL8A1, ERGIC1, ABHD3, CCND2, ANKRD13D, MBLAC2, MAP3K9, S100A11, SLC12A5, ADAM17, TSPYL1, MAPKAPK2, PPP4R1, DISP2, NAP1L3, NEFH, SYNGR2, NTNG1, OSMR, IGSF1, NRARP, CHGB, LGMN, GJD2, LYNX1, FAM76B, CASP3, RPL18, BMP5, ITGB5, PPP1R2, VRK1, XBP1, TSPO, TMEM35A, BRWD1, CD151, GNAI1, TLCD3B, RNPEP, AZIN1, AKR1B1, BLVRB, PLEKHO1, DLK1, MCF2, DDOST, SH3D19, SDF4, VSTM2A, SAMHD1, RRAS, CPSF6, RTP4, AHR, KIAA1217, GNS, GPR85, MRAP2, NCAPG2, JAM2, FOSL2, RALYL, G6PD, VASP, ERAP1, SNCA, HLA-DQA1, ARHGAP17, CAP1, GHR, ACHE, HMGCR, GAS2L3, CD9, ELK3, NELL1, DERL1, RAB32, STARD4, STMN3, ARHGAP11A, ADAMTS1, MRPS14, PRDX4, CEND1, APRT, MYLIP, LHFPL6, ATP1A2, EIF1AY, CACNG2, PACSIN1, CCNH, MAPK1, TNFRSF11B, BEX4, TFDP1, COLEC12, CTTNBP2NL, TMEM176A, BACH1, MRPL33, RAMP2, TTC39A, VSNL1, CTSS, NTN1, KCND3, OLFML3, SYNGR3, YBX1, ATP1A3, SLC6A15, LHFPL5, GRK2, SCAMP2, SLCO3A1, CYP46A1, ARPC3, PCDH7, USP33, RAPGEF5, NFKBIA, PARP9, GPR22, LRRK1, CCDC85A, RGS8, PLA2G7, VAPB, SGSM1, NCF1, COPS9, PWWP3B, LY6E, NOX4, MFAP5, CA10, KAZALD1, C4orf33, PLAC8, POLB, PDLIM5, UBE2QL1, DTD1, MAGEE1, RERG, DCTN4, SYBU, CELA1, SVIL, KCNJ12, RILPL2, PJA2, NFKBIZ, CLGN, LUM, GABRA3, ABCG4, STMN1, MGP, TYROBP, KCNK6, ST6GAL1, CNDP2, ARHGAP20, WDR37, SLITRK2, RBMS2, VAMP4, WDR1, FAM81A, EIF4EBP1, LMAN1, GPR61, DACT3, CA7, ST8SIA3, ACVRL1, RAB8B, RGS17, RIT2, KIF3A, CCDC25, HS6ST2, GABRB3, CD300LB, USP1, SMAD3, CRHBP, RUFY3, POGLUT3, GNG4, SOX11, CSF2RB, TUBG2, TAFA1, CENPL, ZFP36L1, C1orf54, SPOCK3, SERPINI1, UTP6, MRPL52, ACER3, CAMSAP1, XPO7, MERTK, CIDEA, HMBS, CDCA4, LPCAT3, RACGAP1, SH3KBP1, MXRA8, NALCN, CASP6, BRSK2, AMPD3, PLCXD3, SLC12A9, TEK, NIPA1, TSHZ2, TSGA10, NOTCH1, AKR1B10, ADAMTS9, GUSB, SGPP2, HDAC11, COL12A1, CHL1, KIF21A, NFATC1, CDK7, SNX7, ABAT, DCLK1, DENND5B, GNAI2, TPPP, MICAL1, ARPC2, COL6A1, KIF3C, CLIC1, GPAM, LONRF3, AK2, ZNF420, GOLM1, GDA, GRN, COL25A1, FAM120B, PLEC, ABHD2, CCK, ETV6, AK4, PDGFRB, JPH3, CPNE4, PDXP, TPM2, TPRKB, OPCML, TMEFF2, UFM1, CA3, SGPL1, REST, RAB27B, GLRA1, GABRG2, RGS4, RASGEF1A, ABCA1, GPRIN2, COL4A5, CABLES2, TMEM86A, RADIL, TLN1, OPALIN, ELFN2, ANXA2, CNIH4, UVRAG, USP15, CAND1, FEN1, GPM6B, ELOVL4, NLGN1, GDPD1, ENOPH1, STXBP1, NES, VWC2, CCDC184, FSTL5, VPS18, NUAK2, VAMP2, RABGAP1L, DEF6, STAU2, FBXL16, RYR2, FLI1, SKAP2, TMED3, IFNAR1, BAIAP3, SCCPDH, SLC39A8, ZNF207, PSME2, GPR135, BCKDHB, LDLR, CLMN, GABRA5, KANK3, MID1, MXRA7, CHN1, EZR, PLIN2, APLNR, WNK2, VCAM1, ACSL5, INPP4B, LRP1, PPTC7, AARD, VSTM2B, SH3GLB1, ZNF318, ABCG2, GPX7, CA13, EIF4A1, ATG4C, CACNA2D1, HAPLN4, NTAQ1, PRRX1, IFT70A, LAMB2, DDX46, GADD45G, KLHL6, TRIM36, MAD2L1, TNFRSF1A, USP31, CD180, FZD2, EHD4, EPHX4, PIP5K1B, SLC1A1, IFNGR1, PGM2L1, ADAM9, TRIM37, ARHGAP6, GPC5, ADCY7, GMFG, ZMAT1, MRPS6, CAPN2, TRIP13, GNG2, RNF157, HSPA4, SHE, FILIP1L, FN1, ALG5, CORO1A, FAM241B, LGALS1, NEXMIF, SDC4, PDGFRA, MAN2A1, ST13, PLEKHM1, GABRA1, DIAPH2, CNTN6, HTRA3, DYNC1I1, USP9X, FDPS, LRFN5, CDH4, ARSG, TOMM70, HS3ST1, ABHD8, CACNA2D3, PCLO, IL13RA1, FKBP5, SLK, NIPA2, NIPAL2, NAP1L1, BAMBI, CYP4V2, RTN1, DERA, PRDX6, FUNDC2, P4HB, MYO1B, LMNA, SLC12A4, ELOA, ZNF483, PRDX1, CNTN4, SLITRK1, TGFBR2, CMPK1, RNF112, MGST1, PAPSS2, IGF1, PLEKHH1, GLS2, CDT1, MKNK2, SMC2, CARD19, MINAR1, LMO3, TCN2, CAV2, ESAM, PANX2, IGFBP2, HAPLN1, DDAH1, DCC, RIMS3, UQCR10, UBE2J1, EHD2, TLN2, CACNB4, CCNY, DDHD1, B4GALNT4, PCOLCE, LHFPL2, SPP1, BLNK, RAC2, RNF208, HEATR5A, PDK1, UGT8, NCDN, NRAS, WDR26, HCK, CYGB, EFEMP1, HERC2, ZFTRAF1, DDX25, SOD2, S100A6, GUCY1A1, IMPACT, AP1S2, SCN7A, CCNE2, IRF8, TMED7, TCF19, NPB, ASAH2, CAMTA1, MDFIC, DNAJB11, RBM3, GREB1, TGFBR1, RBM12, UXT, SV2B, SOCS2, DNAJC1, PCDH20, KCNH8, INHBA, STXBP6, MCM3, EPM2AIP1, C1GALT1, ADAP2, OCLN, RBMS1, SULF2, RESP18, SOS1, FOXP1

Column: Table2.XLSX-R_DEG-Unnamed_2
Genes (1306): AP2S1, TMEM229A, SECISBP2L, NEO1, PSMB10, FLNC, SLC43A2, NDRG2, CFH, VIM, TCP11L2, LINGO1, MT1E, PHLPP1, HBB, DGKG, ORAI1, RNF181, EMP1, CNIH4, BIN1, PCDH20, ABCD3, DDIT4, TPP1, H2AX, GLUD1, DNAJC3, PTGDS, DUSP1, ITM2B, PYGM, PCBP3, TMEM97, SPAG5, CTSV, LDHA, SLCO1C1, PPTC7, KPNB1, TEX2, MCL1, CSTB, THSD7A, NOP58, MMD2, WDR36, PTN, TGFBR1, ALG12, LRRFIP1, SERPINI1, ASCC2, TTC27, GNAI3, PA2G4, FN1, TLCD1, NOP56, TTC3, PLEKHG3, BNIP2, PAMR1, CSF3R, ANXA1, ATF1, ALDH1A2, TMEM47, STEAP1, OGN, PM20D2, GLIPR1, KLHL4, TMEM119, PPP2R2B, CDCA3, NUP205, PLPP3, ARHGAP5, KLF6, COQ10B, SLC5A3, PPP1R14A, DNAL1, CCND1, AATF, AIMP1, AXL, F13A1, GSPT1, GPRASP2, DCTPP1, HMOX1, MAPT, BID, TIMM13, LCP1, GKAP1, RNASE4, IPO5, AGFG1, CLASP1, SDAD1, FXYD7, SLC7A7, SELENOP, C6orf136, RIOK2, RIC8A, LMNA, ETF1, SF3B5, NOS1AP, RBM3, MAPRE1, PIK3IP1, EIF3G, PTPN12, KIDINS220, RARRES1, S100A13, ATL3, N4BP2L2, ATP2B2, RAPGEF3, NME6, CCT3, PSME4, NOC2L, SATB1, GPRC5B, KCNA1, TNFRSF11B, BAALC, WDR1, METRNL, RAPGEF4, KLHL23, TIMM8A, NPM1, TSHZ1, PIP4K2A, RNF128, PRKCE, NUP35, DYNLRB2, ATRNL1, IGFBP2, IL17RA, SCG3, ARMH4, ANXA2, APC2, GCNT2, LMBRD1, GABRA2, SCN4B, NR3C1, TGM2, PPP1R15A, PSMA5, TNIP2, CSDC2, DYNLL2, TLR4, ARHGAP11A, TP53, PHYH, NECTIN3, TRIB1, ATP6V0E1, PRR13, BMP4, CALCA, SDC3, CAMKK1, GGH, CHCHD10, SEMA3C, CIB2, CORO6, ZDHHC9, TMEM35A, IMPDH2, ABCG2, OCLN, RAD23B, UCK2, RLBP1, EIF2B1, LHFPL2, OMG, PCDH18, SV2A, PXDN, NCDN, CRYAB, DDX54, XTBD1, MRPL12, LYVE1, SLC7A11, LAMC1, FGF12, GPR37L1, SGCB, SF3B3, CD63, ARPC5, KIF11, ARG1, NHP2, POLR2D, CFAP20DC, SLC22A5, RNF141, PCYOX1, NDRG4, NOPCHAP1, CELSR2, MT3, DNAAF9, STEAP4, LHFPL3, AHCYL2, TBL3, HIBADH, FRMD8, ATP1B1, TRH, MGST1, FRY, RAP2B, ZDHHC2, PLCD1, ZBTB4, NOCT, DDX21, OPCML, SAT1, SYNJ2BP, DKK3, NUCKS1, NDRG1, XDH, RND2, ITM2C, LRRC59, MAGI3, DIXDC1, MBD2, TOM1L2, HS3ST1, SNU13, PLEKHA6, ECH1, CLN5, EAF1, ATP11A, TGFB3, AGAP1, PLEKHH1, DUSP6, DDX31, CHID1, ITGB2, PSME2, RPL18A, RGS5, AUTS2, ASS1, EIF2B3, ABHD3, NAP1L2, CX3CL1, GMPS, NAP1L3, PCLAF, RDH10, ANGPTL4, GRHPR, BUD31, POLR2F, PINK1, LAMB2, FYRD1, TP53BP2, AKAP19, SLC25A24, SYPL1, TAGLN2, HNRNPF, FXYD1, GSTA3, PNO1, SLC38A1, SGPL1, CORO1C, FBXO22, VAMP1, NGDN, SERPINB1, KATNA1, PURG, AKAP6, USP1, GNL2, MDFIC, MAGI2, ITGB1, CREB3, DLGAP1, PPP2R1B, PSMB4, ERRFI1, RNLS, LMO4, THOC6, PTPN2, TMEM144, ATP1B2, ADD3, COL1A2, PCDH9, RHOA, PYCARD, IQGAP1, HSPB1, SLC12A5, MCRS1, CD302, PSMC4, NIPA2, MTCH2, PAQR6, KARS1, ATP1A3, SLC39A1, DHRS3, DGAT2, PIM3, HLA-DMB, SGCA, AR, EEIG2, NEK6, CCNI, GLS, KRCC1, MEMO1, PSPC1, GTF2A2, RRAS2, DIP2A, FDX1, RBMS3, LRP11, C1QC, BMPR1A, HCN2, STXBP1, GAP43, SCAMP2, SYT1, SNRPB, FDPS, CLSTN1, SLC6A20, STMN1, OGFRL1, IER3, LOX, HSPA1A, IL1RAP, LMTK1, ADAMTS1, HLA-DMA, AGL, IMP4, EXT1, FKBP1A, SLC4A4, PPIE, LPAR6, DDX49, SP110, TFPI2, TOB1, ZYX, DENND2B, ODC1, LMAN2, INA, SLC4A7, ARL11, TXNDC17, NPTX1, PTPRS, ERCC1, GDAP1, UBE2D3, HAPLN4, DBP, NAV2, RAC2, ENPP2, DHTKD1, CREG1, PNKD, RAI14, CARS1, HNRNPA1L2, PTPN4, NUP62, FAM53B, CAVIN2, CCDC80, HOPX, PPIL3, ENTPD5, DDX41, CREBL2, IPO4, TWSG1, TRIP13, ASNS, MOG, ZPR1, TIMP2, ANK2, RPA3, LTB, CLDN10, EGR1, POLD2, LYAR, MAOB, BRSK1, APLN, BACE1, FADS1, ATRN, GPR84, GPX3, GPD1, GNL3, RHOQ, PELI2, WDR74, ANO6, APLNR, MPI, GMFG, RBM5, PBX3, SEC24A, SBNO2, DNAJC2, CAMTA1, CD53, CD36, PRICKLE2, REXO2, AK2, EIF1AD, ZNRD2, RACK1, MDC1, KCND2, IER5L, GAL, ASTN1, ACOT9, NXT1, SEC61A1, TPD52L1, PPP1R14B, SLITRK1, NQO2, ATL1, SLC5A11, SLCO2B1, DDR2, JUN, CITED2, PROM1, SV2B, WWC2, THY1, ZWILCH, NALCN, TMOD2, SLC24A2, MTX1, PF4, CLIC2, PDCD4, MANBA, RAMP1, RAB40B, TMEFF1, NUP85, LDHB, GAA, BCAN, GSTM5, ENY2, ASPA, DNAJC6, SSTR1, KLHL8, NFIX, ASRGL1, SLC6A9, FBLN1, SLC23A2, ENPP4, SESN1, TIFAB, TNFRSF1A, GAR1, BHLHE41, FN3KRP, ZNF354C, CPOX, PADI2, MLX, RSRP1, CHSY1, MAPKAPK3, PGM5, HAPLN2, CBLB, PHGDH, PRSS23, TAF10, NOLC1, OLFML2A, KCNAB1, CA14, NAP1L5, SEL1L3, ADAP1, PFKM, RPSA, POLR1E, DAB2, TMEM100, HEY2, GRM1, IFI30, SRXN1, MAGEE1, GRB14, MGAT2, SOD3, EBNA1BP2, HEBP1, NPHP1, CCN1, MT1H, NIBAN2, RPL10A, PDPN, RAB5IF, C3, GABBR1, IFT81, MINDY2, RNF180, TXN, CDH10, TMT1A, STT3B, PRXL2A, TXNDC16, CFAP410, VSNL1, ZNF423, SNN, SLC3A1, KCTD11, THBD, DENND5A, CTH, VAMP5, MBOAT2, PCGF5, LIMCH1, DNAJB11, RAD18, DYNLT1, ALDH18A1, HOMER3, FNBP1, PPP4C, NUP93, CCNG1, ACBD5, ENTREP3, PXN, ENTPD3, AP1S1, TRIM27, CDO1, NET1, EIF1AY, NACAD, RAB8B, RAP1B, PRPH, ALDH6A1, IFITM2, CCN2, SLC5A7, THBS2, DUSP15, SGK1, EHD4, GPNMB, BIRC2, SRM, SLC35E4, TTC13, EXOSC4, PMEPA1, PICALM, ATP1A2, PFKFB3, DHPS, CTNNAL1, FXYD5, IFNGR2, RIOK3, SLC41A2, THRSP, CCDC127, AGRN, ARNT2, TRIM59, MAP2K3, PSMB3, FCGR3A, APBB2, STMN2, SSR2, LGALS3, BAG3, LRRC4C, CTSB, KHDRBS3, PLPP5, PLCB1, TRIR, REEP1, NXPH1, EHD2, FGF9, FRS3, OSTF1, NME3, EIF4A1, CD99L2, BAZ1A, PYGB, EEF1D, SHROOM2, CYP26B1, CTTN, NLK, HSPB8, CMTM6, PSMA4, MRPL24, C1QB, EZH1, MMUT, PTPRZ1, ABCB1, ABCG1, ST3GAL4, TSPAN2, SLC31A2, BZW1, ALDH16A1, RPS15, BTBD3, EDNRB, PSMG2, HEY1, ATP1A1, KLHL7, MTMR2, PRDX5, ABHD4, VASP, PDGFRA, ATL2, AQP4, NUP37, PRKAG2, MGLL, PLS1, PTBP1, RBMS1, RPLP0, PCDH19, VCAM1, MCM4, NIPSNAP3B, PCNA, EVC, PHB2, ZC3H6, NEBL, AKAP12, TAF1D, LSM8, HS2ST1, LGMN, VXN, PECR, RAB6B, DNAJA4, TMEM50B, ELOVL4, VRK1, SOAT1, GPRASP1, GRM3, DIPK2A, FOXN3, FERMT2, DPAGT1, ABCE1, SLC25A39, LGI3, IL33, SLC25A10, MAGOH, ALCAM, KITLG, RPL15, LRATD1, CCT4, NRXN1, NT5E, MPZL2, SYNM, ANXA7, SYNCRIP, GPM6A, EIF2S2, ADI1, BTG2, NRCAM, FOS, PANX1, SHMT2, DGKB, DNM1, SETD4, COMT, RRAGB, SYT11, PDCD11, GDA, SSR4, LSM5, GPX1, ARFRP1, CYBA, HMGB2, ME1, CAD, P2RY12, SURF4, TAGLN3, COL4A2, SEC61B, BAG1, MOGS, RGS7BP, FAM171B, HHATL, SFPQ, SIVA1, RPL14, EZR, TMEM176B, RPL18, MRPS18B, CALCOCO1, JAM2, SSPN, PPP4R2, MGP, ZNF281, CLASP2, FHL3, GBE1, RMND5B, CNTN1, GAB1, KPNA2, CD38, LYN, GPR146, MUSTN1, NDP, CLIC4, SEC11A, MYH9, BAX, NOL3, KDELR3, SSR1, AEBP1, SRGN, RHPN2, MDM2, C1S, EEF1B2, CD83, GAS2, CMBL, ABHD8, GAS6, DGAT1, NR3C2, AHCY, CADPS, ARAF, AHCYL1, SLC6A1, RIT2, OTULINL, PIGA, APPL2, NFIA, UGT8, SLC35E3, S1PR5, EIF3D, HTR2C, KCNS3, IL13RA1, NAP1L1, LRIG3, SMARCA2, GJA1, RCL1, CD82, RPS4Y1, SEC13, ARPC2, FEZ1, TMEM163, PPP1R3C, SLC30A7, ERMN, EDEM1, ARHGAP24, NUDT12, CARD19, NINJ1, ANXA11, CENPK, SMAD7, RARS1, SNX7, PTPRD, CLIC1, GART, SNAP25, EIF3C, BUB3, LGI4, GABARAPL2, IWS1, NUDT9, NTRK2, LSM7, SPARC, PPP1R1A, NOP2, TLE4, EZH2, S100A11, PEG3, S100A6, RAB3A, NSUN2, NSF, NNAT, CDC42SE1, ELAVL1, ELOA, TNFRSF12A, LMCD1, CHODL, HNRNPAB, HEATR5A, CSNK2A2, TWF1, MYD88, KLHL24, TTC33, SALL1, NKIRAS1, PLPP1, TYW1, SPARCL1, TAF9, SPRY2, ABHD14B, EIF5A, NMT1, CDH11, FAM174C, EIF3B, COL4A5, NUTF2, APOE, ACSS1, EFR3A, CHAC1, FABP7, CTSF, LTV1, PSMG4, DCUN1D4, GALM, SOCS5, DCUN1D5, ZIC3, NPDC1, GPR19, ATIC, SPOCK3, COL1A1, FKBP5, MCAM, ADA, EVI2A, WDR77, PIK3C2B, FGL2, CLEC7A, CH25H, CYP20A1, TXNRD1, SAR1A, CCNG2, RAPGEF5, AIMP2, CHST2, UTRN, C1orf198, FLOT1, PDZRN3, CARMIL1, CP, GJC2, SCN7A, DNAJC27, GINS4, NME2, FNDC3B, SF3B1, DSTYK, WDR18, NOP16, ACSL4, FGF13, PTRH2, KLHL27, TGFBI, NMNAT1, DDX27, CCPG1, ADSL, S1PR1, ZDHHC20, SLC6A15, PAQR4, ITPRID2, MRTO4, NUP88, PPT1, TSPO, APBA2, BIN3, TM4SF1, PANK1, CAPN2, PCDH7, CCT6A, OLFML1, ARF1, RIDA, RASSF4, SQLE, COLEC12, NUBP2, CHGB, APRT, GCH1, BOP1, TST, NES, CST3, MRC1, LYRM2, TGFB2, ESF1, CALU, DPH3, TMOD3, SREBF1, OSTC, DCN, RAI1, MSN, GLRB, GNPNAT1, ST8SIA3, RNF182, TSPYL4, PCYT2, KDM6B, DRAM2, CCDC92, GRIN2C, KLF15, PTDSS2, RNPS1, ADM, TFRC, CACNB2, GPR34, REV3L, SFXN5, DCAF13, LIX1, PTGS2, ARF4, RHOC, OTUD1, APBB1, GUCY1B1, FGFR1, ID4, PCDH8, PRRT1, RUNDC3B, TRMT1, ABCD2, MAPK9, UTP4, LRSAM1, ADRB2, CARHSP1, CNP, UTP14A, AEN, POLR1F, CAMK2G, EEF1E1, TUBB, TRIM2, NDUFAF4, SMARCC2, UCHL3, SNRPC, RASGRP3, MRPL17, MALL, S100A10, PROCR, CRYZL1, C21orf91, CEND1, STXBP3, IARS1, TYROBP, CDKN1B, PPRC1, CPLX1, C11orf87, TEX261, CRELD2, G3BP1, SPOCK2, CDC42EP4, IFT80, SYT4, PEX5L, COL4A1, TOGARAM1, PFN1, PSMD8, DSCC1, PACSIN1, PRKACB, PPP1CA, SPTBN1, CTTNBP2NL, RAN, SHANK2, FTSJ3, TRMT61A, NEFM, TTYH1, ELMOD1, PSIP1, ISOC1, MOBP, JPT1, CREM, ZFTRAF1, MAL, CMTM7, GADD45A, PDCD6, HIF1A, PSMD13, FIBIN, ARF6, TMEM106B, HYCC2, FBXO21, E2F5, ACSM5, HEXB, CEBPZ, SEC61G, THRA, PPM1K, SNRPF, SNRPG, PELO, CHD6, PNMA8B, MLC1, IQSEC3, GULP1, EPRS1, LITAF, NPY, OMD, SERP1, SERINC5, MYRIP, CYP27A1, BTBD2, SNCG, ATF4, SERPINE2, COQ6, SAMD9, RFX4, TTPAL, NFKBIA, TMEM150C, TIMP4, B3GNT2, F3, HAT1, TES, PABPC1, PLCL1, NACC2, BHLHE40, DNAJB14, NIP7, ST3GAL6, NMD3, STIM1, FBLN2, ELOVL6, HOXB5, PPP3CB, CAVIN3, SLC27A1, ELOVL2, SLC3A2, ARPC1B, GRK6, P4HB, AXIN2, FUNDC1, VCAN, SMN1, PSTPIP1, TRA2B, ACSF2, TMEM176A, ZBTB20, EIF4A2, SLC24A3, EIF2S1, IER5, TCEAL1, ACYP2, ANKRD49, GRIA3, TMBIM1, GPR37, ST6GALNAC3, TTLL7, BCS1L, TSPAN7, PGAM5, CCT5, GPR68, NTM, FAH, ANKRD28, ECE1, DDAH1, RUVBL2, CTSH, C1QL1, MYT1L, STON2, UBL7, PTPRC, ZSCAN26, MAP7D2, SORT1, RUNX1T1, CNTF, KCTD4, PDLIM1, MFSD6, PGRMC2, IGFBP5, RCN2, TNR, COL3A1, HCFC2, GNAI1, ARPC3, SSRP1, MPHOSPH10, NEFL, LDB2, FBXO3, FBL, STK10, PSAT1, ASPNAT, CAPG, SLCO3A1, VGF, TMEM43, WASF1, PITPNM1, CHPT1, ACTN1, ENC1, YARS1, PSMB2, DIPK1B, CGNL1, LMNB1, EXOSC8, DACT3, PLCB4, CTSS, INPP4A, HLA-E, SALL2, SLC1A1, ALDOC, STAU2, B3GALNT1, MAP2, ZNF462, LRRC4B, PGS1, LSAMP, ROBO2, LIG1, MGST2, C17orf75, TCP1, ELK3, SEMA5A, USP9X, SCAMP4, ABCA2, PRMT1, PABPC4, DGKA, CD44, STAT3, FGFR3, SLC66A3, NLN, FAIM2, ERH, YBX1, FRMD5, RNF125
